Paper: PMC4830632
Source: Rummagene, which extracts columns of genes from supplementary tables. Genes are given as human symbols even where the study used another organism, and not in the table's order.

Column: JNC-135-50.nxml--Unnamed_0
Caption: cocaine metabolite levels (Table S2), or between lncRNA and protein‐coding gene transcript levels (Table **3**)  Correlations between differentially expressed lncRNAs and protein‐coding stress, neuroplasticity, and immediate early gene transcriptsFOSFOSBJUNCEBPDATF3HSPA1ABAG3GADD45BCDKN1AGADPH
Genes (9): ATF3, BAG3, CDKN1A, CEBPD, FOS, FOSB, GADD45B, HSPA1A, JUN
